Source: Rummagene, which extracts columns of genes from supplementary tables. Genes are given as human symbols even where the study used another organism, and not in the table's order.

Genes (8): RPS6KB1, GAPDH, CLDN1, JAM2, TRIM36, EIF4EBP1, SLC15A1, FBXO32
Column: main.nxml-Table_3-Primers

Paper: PMC12683115
